Paper: PMC10604446 (part 6 of 13)
Gene lists read by software from the paper's tables and supplementary files (Rummagene). Names were converted to human gene symbols, whatever the organism studied; row order is not kept.

Column: 12864_2023_9756_MOESM5_ESM.xlsx-S28_Heart-GENEID
Caption: accuracy, we conducted additional analyses using an alternative classification system for tissue-specific genes (Figure **S5**)  Supplementary Material 5
Genes (106): ABTB3, ACHE, ACKR2, ADCY2, AHRR, ANGPTL5, APOA1, APOE, ARHGDIG, ASIP, ATRNL1, B4GALNT4, C17orf107, C4orf54, C5orf46, CA14, CALB2, CCL28, CCN2, CCN5, CDHR1, CHODL, CHRNE, COL6A6, COMP, CP, CPXM1, CPXM2, CRACD, CXCL8, DDN, DGKI, DIRAS3, EDA2R, EIF5AL1, ETNPPL, ETV4, FAM81A, FGF7, FIBIN, FMO3, FMOD, GALNT15, GDF10, GDF15, GOLGA7B, GPR68, GRAMD1C, HAS2, HBA2, HBB, HOPX, HPCAL4, HTR2B, ICAM5, IGFBP3, IGFN1, INHBA, INHBB, IRX6, ITGBL1, KCNT2, KRT7, LIPG, LMO3, LRRC4B, LSAMP, LTBP2, MCF2, MEGF6, MME, MYOZ1, NOX4, NRCAM, NRG1, PCDH10, PCSK1N, PDIA2, PIANP, PODNL1, PPP2R2C, PRELP, PRG4, PRRG3, PTGS2, QRFPR, RASL11A, RUNX2, SCG2, SELE, SFRP4, SLC16A6, SPATA18, SULT1B1, SYN2, SYT13, TCEAL2, THBS4, TMEM100, TNNT1, TSC22D3, TSPAN8, VASH2, VGLL2, XG, ZNF365

Column: 12864_2023_9756_MOESM5_ESM.xlsx-S29_Liver-GENEID
Caption: accuracy, we conducted additional analyses using an alternative classification system for tissue-specific genes (Figure **S5**)  Supplementary Material 5
Genes (35): ABCC11, ARHGAP23, ARSF, BEX4, CD300E, DDB2, DNAJA4, ELF4, ELOVL7, EMP3, FBXL8, GLIPR2, GPR176, LGALS4, MTHFD2, NLRP11, PCDH17, PLAU, PMEPA1, PODXL, PODXL2, PTK6, RAMP2, SATB2, SGK2, SOX17, SPHK1, SYT17, TAS1R3, TFPI2, TRIP10, TSPAN1, ZIC1, ZIC4, ZNF518B

Column: 12864_2023_9756_MOESM5_ESM.xlsx-S30_Lung-GENEID
Caption: accuracy, we conducted additional analyses using an alternative classification system for tissue-specific genes (Figure **S5**)  Supplementary Material 5
Genes (457): AADAC, ABCA6, ABCA9, ACOXL, ACP3, ACTRT3, ADAMTS6, ADCY1, ADCY5, ADGRF1, ADGRG4, ADM2, ADRA1B, ADRA2C, AEBP1, AGR2, AHRR, ALDH1L1, ALKAL2, ANLN, ANO1, ANO3, APLN, APOA1, APOB, APOBEC3B, APOD, APOLD1, ARG2, ARHGDIG, ARHGEF38, ART4, ASF1B, ASPHD1, ASPM, ASPN, ATP1A2, ATP2C2, AURKA, AURKB, B3GAT1, BEGAIN, BEND4, BHLHE22, BIRC5, BMP3, BRIP1, BRSK2, BTNL9, BUB1, BUB1B, C20orf202, C9orf152, CA3, CAB39L, CACNA1H, CAMP, CAPN8, CASQ2, CBLC, CBS, CCDC141, CCDC150, CCDC184, CCDC3, CCL22, CCN5, CCNB1, CCNB2, CD180, CD300LG, CDC20, CDC45, CDC6, CDCA5, CDCA8, CDK1, CDK15, CDKL2, CDKN2A, CDKN3, CDT1, CENPF, CENPI, CENPM, CENPU, CEP55, CFD, CFTR, CHAC1, CHAC2, CHIT1, CKAP2L, CKS2, CLEC5A, CLGN, CLSPN, COL10A1, COL6A5, COLEC11, COLGALT2, COMP, CP, CPE, CPNE7, CPXM2, CRTAC1, CSDC2, CSPG5, CXCL17, CXCL9, CYP1A1, CYP26B1, DDIAS, DDIT4, DEPP1, DLGAP5, DMBT1, DOK5, DPEP1, DPT, DRD4, DTL, E2F1, E2F2, E2F7, E2F8, EBF2, ECM2, ECRG4, EDA2R, EFHD1, EHF, ELN, EME1, EOMES, EPHA7, EPPK1, ERICH2, ERVMER34-1, ESPL1, EXOC3L2, EYA2, EYA4, F11, F8, FA2H, FAM107A, FAM111B, FAM13C, FAM180A, FAM229A, FAM3B, FBLN5, FBXO32, FCN3, FEN1, FGF12, FGF14, FHDC1, FIGNL1, FKBP5, FMO2, FMO3, FOXC2, FOXL1, FOXM1, FREM2, FRZB, FST, FTCDNL1, FUT3, FXYD1, GABRD, GALNT15, GATA5, GDF5, GDF7, GEM, GINS1, GINS2, GOLGA7B, GOLT1A, GPM6B, GPX3, GREB1L, GRIP2, GTSE1, GZMK, HAPLN2, HAS3, HBA1, HBA2, HBB, HDC, HELLS, HES7, HHIP, HIGD1B, HJURP, HKDC1, HMMR, HP, HRC, HS3ST2, HSPB6, IDO1, IGFBP3, IGFBP6, IGSF21, ILDR2, INMT, INSYN2A, IP6K3, IQGAP3, IQSEC3, IRX1, IRX6, ITGBL1, ITIH3, JAKMIP1, JPH4, KCNA5, KCNAB1, KCNB1, KCNJ15, KCNK13, KCNK3, KCNQ3, KCNS2, KCTD14, KIF11, KIF14, KIF15, KIF18B, KIF20A, KIF23, KIF26B, KIF2C, KIF4A, KIFC1, KLF17, KLHDC7A, KNL1, LAD1, LAMP3, LCN10, LCN6, LDB3, LEFTY2, LGI3, LGI4, LMOD1, LOX, LOXHD1, LRCOL1, LRP2, LTBP4, MAD2L1, MAP1B, MASP1, MCEMP1, MCM10, MCM2, MCM4, MELK, MFAP4, MFGE8, MFSD2A, MGP, MKI67, MPPED2, MSLN, MT1X, MUC1, MUC21, MUSK, MYBL2, NALCN, NCAPG, NCAPH, NCMAP, NEFH, NEGR1, NFASC, NLGN4X, NLRP2, NNMT, NOX4, NPY1R, NR0B2, NRG2, NTF3, NTRK2, NTRK3, NUF2, NUGGC, NUSAP1, OMD, ORC1, ORC6, ORM1, ORM2, P2RX2, PALLD, PCDH10, PCDHA3, PCDHB2, PCDHGA7, PCDHGB1, PCLAF, PCLO, PDE1A, PDGFD, PDIA2, PDZRN4, PEBP4, PEG10, PHEX, PHGDH, PKMYT1, PLA2G3, PLA2G4F, PLEK2, PLK1, PLK4, PLN, PNMT, PODNL1, POLQ, POU2F3, PPFIA2, PPP1R14A, PPP1R14C, PPP1R1B, PPP1R3G, PRELP, PRG4, PRKAA2, PRPH, PRR11, PSAT1, PTCHD4, PTGDS, PTGER1, PTGIR, PTGIS, PTH1R, PTN, PTPRZ1, PTTG1, PYCR1, RAD51, RAD51AP1, RAD54L, RAMP1, RANBP3L, RASD2, RASEF, RASGRF1, RASL10B, RD3, RERGL, RGS5, RGS7BP, RIMS3, RIMS4, RMI2, ROBO2, ROS1, RRM2, RSPO4, RTN4R, RTP5, S100A14, S100A3, SAPCD2, SCD, SCN1A, SDR16C5, SEPTIN4, SFTPD, SGO2, SGPP2, SHCBP1, SHISA2, SHISA3, SLC12A5, SLC14A1, SLC22A3, SLC22A31, SLC25A18, SLC38A11, SLC46A2, SLC6A14, SLC7A11, SLCO4A1, SLCO4C1, SMCO3, SMOC2, SPC24, SPC25, SPEG, ST6GALNAC3, STIL, STK32A, SUCNR1, SUSD5, SYNDIG1L, SYNPO2L, TBX15, TBX5, TDRD9, TENM2, TK1, TM6SF2, TMEM130, TMEM163, TMEM92, TMT1B, TMTC1, TNN, TNNT2, TOP2A, TPSB2, TPSD1, TPSG1, TPX2, TRABD2B, TRAT1, TRHDE, TRIB3, TRIP13, TROAP, TSPAN8, TTC39A, TTK, TXNIP, TYMS, UBE2C, UBE2T, UGT8, UHRF1, UNC45B, UNC5A, USP44, VEPH1, WFDC2, WIPF3, XRCC2, ZBTB16, ZBTB32, ZMAT3, ZNF208, ZNF239, ZNF385B, ZWINT

Column: 12864_2023_9756_MOESM5_ESM.xlsx-S31_Muscle-GENEID
Caption: accuracy, we conducted additional analyses using an alternative classification system for tissue-specific genes (Figure **S5**)  Supplementary Material 5
Genes (321): ABCC8, ABRA, ACKR1, ACTA1, ACTC1, ADAMTS17, ADGRB2, AHNAK2, AKR1C1, AKR1C2, ANKRD33B, ARAP2, ARHGAP36, ARMCX4, ATP1A4, AVPI1, B4GALNT3, BDH1, BDKRB2, BEX2, BHMT2, C2, C3, C4orf54, C6, C7, CADM2, CAPN8, CCDC171, CCDC197, CCDC69, CCDC8, CCN2, CCN5, CCNE1, CDH22, CDKN1A, CEBPA, CELF6, CELSR3, CENPV, CFAP46, CFB, CHAD, CHGB, CHI3L1, CHRND, CLDN9, CLIC6, CMTM7, CNTF, COL25A1, COL28A1, CP, CPA3, CPS1, CPVL, CPXM2, CRABP2, CRHR2, CTTNBP2, CYP11A1, CYP1A1, CYP1B1, CYP26B1, DAAM2, DACT1, DAGLA, DBI, DDN, DEPP1, DERL3, DHRS7C, DKK2, DMRT2, DNAH11, DNAJC28, DOCK3, DPP4, DUSP19, ECEL1, EDA2R, EEF1A1, EFCAB7, EFNA5, ELN, ENO3, ENOX1, EPB41L3, EPHA3, EPS8L2, ERBB3, ERFE, ERRFI1, ESYT3, ETS2, FABP3, FAM171A1, FAM174B, FAM181A, FAM184B, FASN, FBXO40, FDXR, FIBIN, FMN1, FMO3, FNDC1, FNDC5, FOXL1, FRMD3, FRMPD1, FRZB, FST, FZD7, FZD9, GALNT17, GAS2L2, GASK1A, GCNT2, GDA, GDF10, GDF15, GDNF, GGT1, GLT1D1, GOLGA8B, GPC3, GPC6, GREM2, GRIK2, GRM2, H2BC11, H2BC5, H3C6, HAPLN3, HCN1, HECW1, HK2, HLA-DOA, HLA-DQA1, HLA-DRB5, HMOX1, HOXC11, HPGD, HPN, HS6ST3, ID4, IFITM10, IGF2, IGFN1, IL6, INHBB, IRX3, IRX6, ITGA10, ITGA8, ITGA9, ITPKA, KBTBD11, KBTBD8, KCNK2, KCNQ5, KLHL34, KRT80, KY, LCN10, LGI4, LILRB5, LMO1, LMO3, LOC400499, LOXL4, LRP1B, LRRC61, LRRK2, LRRN3, LTB4R, LTK, LUM, MAP1LC3C, MAP7, MBOAT2, MC1R, MFAP3L, MGST1, MLF1, MMP2, MMRN1, MPZL2, MROH7, MSC, MSH4, MUSK, MXRA5, MYADML2, MYBPH, MYH2, MYH3, MYH8, MYL1, MYL5, MYLK4, MYO15A, MYO5C, MYORG, MYRIP, NAP1L2, NDRG4, NETO2, NEU4, NGFR, NME9, NNMT, NOTUM, NOXA1, NPNT, NPR3, NRG4, NT5E, OSBPL3, OSGIN1, OVGP1, PAMR1, PAQR6, PCDH9, PCDHB14, PCDHGA10, PCDHGA11, PCDHGA12, PCDHGC5, PDZRN3, PER3, PERM1, PERP, PFKP, PGR, PHOSPHO1, PIERCE2, PITPNM1, PLA1A, PLA2G4E, PLAG1, PLAT, PLCE1, PLEKHA2, PLVAP, PLXNB2, PNMA8A, PNPLA3, PODN, POLN, POMC, POSTN, PRG4, PRUNE2, PTGFR, PTGIR, PTPRF, RADX, RASD1, RHOD, RHPN1, RIN1, RUNX1, RUNX2, RYR2, SAA1, SAA2, SCML2, SCN5A, SEMA3C, SERPINA5, SFRP1, SFRP2, SHISA4, SIM1, SIRT4, SIX2, SKAP2, SLC13A3, SLC16A6, SLC17A9, SLC1A7, SLC29A4, SLC38A1, SLC44A5, SLIT2, SLPI, SMPD3, SNX7, SORCS2, SPATA18, SPRED3, SRC, ST3GAL6, STC1, STX1B, SUSD2, SUSD4, TCAF2, THBS4, TJP3, TMEM119, TMEM266, TNNT2, TP53I3, TPH1, TSPAN5, TTC39C, TWF2, UBASH3B, UNC13C, USP6, VCAM1, VSIG10L, VWCE, WFIKKN1, ZNF415, ZNF711, ZNF750

Column: 12864_2023_9756_MOESM5_ESM.xlsx-S32_Nerve-GENEID
Caption: accuracy, we conducted additional analyses using an alternative classification system for tissue-specific genes (Figure **S5**)  Supplementary Material 5
Genes (586): A2ML1, ABCA13, ABCB4, ABCB5, ABCC8, ABCG1, ACBD7, ACE2, ACKR4, ACOT11, ACP7, ACTG2, ACVR1C, ADAMTS5, ADAMTS8, ADAMTSL1, ADCYAP1R1, ADGRB3, ADH1C, ADIPOQ, ADORA3, ADRA2A, AGPAT4, AGTR1, AIF1L, AK4, AKAP19, AKR1B1, ALK, AMH, ANGPTL4, ANKRD18A, ANKRD30B, ANXA8L1, APC2, APLNR, AQP3, AQP7, ARAP2, ARFGEF3, ARHGAP8, ARHGEF26, ARHGEF4, ARID3C, ARSL, ASB2, ASIC2, ASTN2, ATP1A4, ATP2B2, AURKB, AVPR1A, B3GALT2, B4GALNT4, BAALC, BCAS1, BEX1, BHLHE22, BIRC7, BLNK, BMP5, BMP7, BOK, BTC, C12orf56, C16orf89, C6orf132, CA4, CACNA1I, CADM2, CAPN11, CARD11, CCDC158, CCDC181, CCDC192, CCL21, CCL23, CCL4, CCNA1, CCNE1, CD300LG, CD36, CD38, CD69, CD74, CD8A, CDC20, CDH1, CDH15, CDH2, CDH20, CDH7, CDKN2A, CDYL2, CEMIP2, CENPN, CFHR1, CHEK2, CHP2, CHST2, CHST9, CIITA, CILP, CLDN19, CMA1, CNGA1, CNTF, CNTN2, COBL, COL12A1, COL22A1, COL25A1, COL4A3, COL4A4, COL7A1, COL9A1, COMP, CORO2B, CPNE7, CPXM2, CR1, CRABP1, CRACD, CRIPTO, CTNNA2, CXCL13, CYFIP2, CYP1A1, CYP27C1, CYP4F11, DAB1, DCLK3, DDAH1, DDO, DEPDC1B, DERL3, DGAT2, DIPK1C, DIRAS2, DKK2, DLGAP1, DMRT2, DMTN, DNAH5, DNAJC12, DOCK3, DOK6, DPP6, DPT, DRAXIN, DRD2, DRP2, DSC3, DSG2, DUSP15, DUSP2, DUSP26, EBI3, ECEL1, EDA2R, EEF1A2, EFHC2, ELANE, ELOVL2, EMX2, ENPEP, ENPP2, ENTPD2, ENTPD3, EOMES, EPHA10, EPHB1, ERBB4, ERICH3, ESPN, ESRP1, ETNPPL, EXTL1, F2R, F2RL2, FA2H, FABP3, FABP4, FADS2, FAIM2, FAM124B, FAM135B, FAM153A, FAM169A, FAM181B, FAM234A, FBXL16, FBXO2, FCGR1A, FCN3, FCRLB, FDXR, FGF1, FGF18, FGF4, FGF5, FGFR3, FGL2, FHDC1, FILIP1, FLRT1, FNDC1, FOLH1, FREM2, FRMD1, FRMD5, FRMPD1, FSCN1, FTCD, FXYD6, FXYD7, FZD10, G0S2, GABRG1, GABRQ, GALR1, GAMT, GAP43, GAS1, GDF15, GDF6, GDNF, GDPD2, GFAP, GFRA3, GJA5, GJB1, GLDC, GLIS3, GLYAT, GPC5, GPD1, GPM6A, GPR83, GPRC5A, GRAMD1B, GRIK2, GRIK3, GRIK4, GRIN2A, GRIN2B, GRIN2C, GSTO2, GUCY1A2, GYG2, HAND2, HAP1, HAPLN2, HKDC1, HLA-DOA, HLA-DPB1, HLA-DRB5, HMGB3, HNF4G, HOXD10, HOXD9, HPSE2, HTRA3, IGDCC4, IGSF3, IGSF9B, IL17B, IL1RN, INKA2, INSC, INSRR, INSYN1, IQCN, ITGA10, ITGB5, ITGB8, ITIH3, KCNA1, KCNF1, KCNG1, KCNJ11, KCNK12, KCNK3, KCNMB4, KCNS2, KCNS3, KCTD11, KHDRBS3, KIF23, KIF26B, KIF5A, KIF5C, KLK10, KLK6, KLK7, KNDC1, KRT14, KRT16, L1CAM, L1TD1, LAD1, LAMC2, LCTL, LGI1, LGI2, LGI3, LGI4, LGR5, LHPP, LIMCH1, LMO3, LOC102724560, LPL, LRATD1, LRP1B, LRRC10B, LRRC4B, LRRTM1, LRRTM2, LRRTM4, LSAMP, LVRN, LYPD6, MAP1LC3C, MAPK4, MAPK8IP1, MARCHF10, MARCO, MASP1, MATK, MCOLN3, MCTP2, MDK, ME1, MEDAG, MEGF11, MGAT4C, MGAT5B, MGLL, MLIP, MME, MMP16, MMP17, MMP3, MN1, MOB3B, MPZ, MROH7, MUC5B, MYO1B, MYO7B, MYOM3, MYOT, MYRF, NALF1, NBPF3, NCAM1, NCAM2, NCMAP, NDST3, NEDD4L, NEFL, NFASC, NIBAN3, NIM1K, NKD2, NKX6-2, NMNAT2, NNAT, NPFFR1, NPR1, NPTX2, NR4A3, NRG1, NRIP2, NRXN1, NRXN3, NTM, NTN1, NTNG1, OLAH, OPCML, OR51E1, OR51E2, OR6B2, OR6B3, P2RY13, P2RY2, P3H2, PALD1, PALM3, PAPPA, PCDH20, PCDHA10, PCK1, PCOLCE2, PCSK2, PCSK6, PCSK9, PDE7B, PEA15, PEX5L, PFKFB1, PGM2L1, PI15, PIANP, PITX1, PKHD1, PLA2G2A, PLAG1, PLD4, PLEKHG4B, PLEKHG6, PLEKHG7, PLEKHH1, PLIN5, PLK5, PLPPR1, PLPPR4, PMP2, POLR2F, POMC, PPP1R16B, PPP1R1B, PPP2R2B, PRLR, PROCR, PRR7, PRRG3, PRRT4, PRRX1, PRSS12, PRSS35, PRUNE2, PRX, PTCHD4, PTGDS, PTGER3, PTGIS, PTN, PTPRZ1, PWWP3B, PYHIN1, QPRT, RAB3C, RAET1E, RANBP17, RAP1GAP2, RAPSN, RARRES1, RASAL1, RASEF, RASGEF1C, RASGRF1, RASSF3, RASSF9, RBM24, REC8, RGN, RGS4, RIMS3, RMI2, ROPN1B, ROR2, RORB, RSPO4, RXRG, S100A1, SAA1, SAA2, SCN2A, SCN4A, SCN5A, SCN7A, SCNN1B, SEC14L5, SEL1L3, SELE, SERINC2, SERPIND1, SERTM1, SFTPC, SGCD, SH3BGRL2, SHH, SHISA9, SHISAL2A, SIGLEC10, SIGLEC8, SLC14A1, SLC15A3, SLC19A3, SLC24A4, SLC25A10, SLC27A6, SLC2A4, SLC2A5, SLC35F1, SLC35F3, SLC36A2, SLC38A3, SLC6A12, SLC6A13, SLC6A15, SLC7A10, SLITRK5, SLN, SLPI, SMCO3, SMIM5, SNCG, SORCS3, SOSTDC1, SOWAHA, SOX2, SP5, SPAG5, SPIB, SPMIP2, SPOCD1, SPTB, SPTBN4, SPTBN5, SRL, SSTR2, ST18, ST8SIA1, STAG3, STARD4, STEAP1B, STK32A, STRA6, SULF1, SYNDIG1, SYT10, TACSTD2, TAGAP, TCF7, TESK2, TFAP2B, TFAP2E, TGFA, THRB, TLL2, TMEM132C, TMEM139, TMEM145, TMEM176B, TMEM178B, TMEM179, TMEM200C, TMEM215, TMEM229B, TMEM255A, TMOD2, TMT1B, TNFRSF19, TNK1, TNMD, TNNI1, TRARG1, TRDN, TREM2, TREML1, TRIM9, TSPAN8, TTC9, TTLL6, TTYH1, TUBB3, TUBB4A, UBXN10, UCN2, UNC13D, VAT1L, VLDLR, VWDE, WDR97, WFIKKN2, WNT11, XIRP2, XKR4, YBX2, ZNF154, ZNF518B, ZNF676

Column: 12864_2023_9756_MOESM5_ESM.xlsx-S33_Ovary-GENEID
Caption: accuracy, we conducted additional analyses using an alternative classification system for tissue-specific genes (Figure **S5**)  Supplementary Material 5
Genes (720): ABCC9, ABHD1, ACADL, ACAN, ACHE, ADAM12, ADAMTS12, ADAMTS2, ADAMTS6, ADCY4, ADGRB1, ADGRB3, ADGRF5, ADGRG1, ADGRL4, ADM, ADRA1A, ADRA1B, ADRB3, AFAP1, AFAP1L1, AMH, AMZ1, ANGPT2, ANGPTL4, ANK2, ANKEF1, ANKRD35, ANKRD50, ANKS1B, ANO5, ANPEP, ANXA3, AP3B2, APBA2, APLNR, APP, ARHGAP11A, ARHGAP29, ARHGAP31, ARL15, ARRDC2, ASNS, ATP10A, ATP6V0E2, AZGP1, B3GALT5, BCL11B, BCL6B, BCO2, BDNF, BEGAIN, BEND4, BEX3, BEX5, BGN, BMI1, BMP3, BMP6, BOK, BRCA2, BRS3, BRSK1, C14orf39, C18orf54, C19orf38, CA4, CACNA1D, CACNA2D2, CAMK1D, CASR, CASZ1, CBFA2T3, CBX2, CCDC181, CCDC78, CCDC88C, CCL28, CCM2L, CCNB2, CCNO, CD1D, CD274, CD300LG, CD34, CD36, CD72, CD83, CDH2, CDH22, CDH24, CDH5, CDHR3, CDK1, CDKL2, CDKN2B, CDS1, CDYL2, CEBPB, CELSR2, CENPU, CERKL, CES4A, CFAP263, CFAP70, CFD, CGN, CHD5, CHST1, CIMAP3, CLCN5, CLDN5, CLEC14A, CLMP, CLU, CMIP, CMKLR2, CMPK2, CMTM8, CMYA5, CNNM1, CNTNAP1, COBL, COBLL1, COL3A1, COL4A1, COL4A2, COL4A5, COL4A6, COL7A1, COLEC11, COMTD1, COX4I2, CPAMD8, CPEB1, CPNE7, CPS1, CPT1C, CRACD, CST3, CTNNA3, CTXND1, CXADR, CXCL12, CXCL14, CYB5R2, CYGB, CYP2W1, CYP3A5, CYSLTR2, CYYR1, DACH1, DAPK2, DBNDD1, DCBLD1, DCDC1, DCLK1, DENND2D, DIPK1B, DIPK2B, DKK2, DLK1, DLL4, DMKN, DNAH11, DOK5, DOK6, DPEP1, DPYSL3, DRICH1, DSE, DSP, DTX1, DUSP26, DYNC1I1, DYSF, ECM2, EDA, EDIL3, EFCC1, EGFL7, EGFLAM, ELMO1, EMILIN3, EMP3, EN2, ENAH, ENC1, ENPP1, ENPP2, ENPP5, EPB41L3, EPHA5, EPHA7, EPHB6, EPS8, EPSTI1, ERCC6L, ERG, ESAM, ESPL1, EXPH5, EYA4, EZH2, F11R, F2R, F2RL1, F7, FAAH2, FAH, FAM124B, FAM171A2, FAM184A, FAM20A, FAM241B, FAM47E, FAM78A, FBN2, FERMT1, FGD5, FGF10, FGF12, FGFR2, FGFR4, FHDC1, FLI1, FLT1, FLT4, FN1, FNDC3B, FNDC5, FOXG1, FOXP2, FOXS1, FRMD3, FRZB, FSHR, FTCDNL1, FZD1, GABRA2, GABRE, GABRG1, GAD1, GALNT13, GALNT18, GALNT6, GCHFR, GCNT2, GCNT4, GGT6, GIMAP1, GIMAP8, GJA1, GJA5, GJC1, GJC2, GLI1, GLI2, GOT1, GPC3, GPC6, GPIHBP1, GPR137C, GPR162, GPR63, GRIA3, GRID2, GRIK2, GRIN2C, GRIP2, GRPEL2, GSAP, GUCY1A2, H4C9, HAUS7, HELZ2, HEY1, HHEX, HIF3A, HIP1, HMGA2, HMGB3, HOOK1, HOXA1, HPD, HPN, HR, HROB, HSPB6, HYDIN, ICA1, ICAM2, ID3, IFI27, IFI44, IFI44L, IFI6, IFIT1, IFIT3, IFNLR1, IGLON5, IGSF1, IGSF5, IL17D, IL27RA, INHBB, INPP4B, INSL3, INSYN2A, INSYN2B, IRF8, IRF9, ISG15, ITGA2B, ITGA4, ITGA6, ITGA9, ITM2A, IVNS1ABP, JHY, JPH4, KCNAB3, KCNIP4, KCNJ12, KCNJ5, KCNJ8, KCNK15, KCNK2, KCNS3, KCNT1, KDM7A, KIF11, KIF12, KIF1A, KIF23, KIF2C, KLHL11, KLHL29, KLKB1, KRT2, KY, L3MBTL4, LAPTM4B, LCORL, LDB2, LEF1, LEKR1, LHFPL6, LHX6, LHX9, LINGO1, LMO2, LMO3, LOXL2, LPAR3, LRRC34, LRRC4B, LRRC56, LRRC8C, LRRN3, LRRN4CL, MAGEL2, MAGI1, MAGIX, MAMSTR, MAP7D2, MAP7D3, MAPK12, MAPK4, MARVELD3, MASP2, MAT1A, MATN1, MBNL3, MCF2, MCHR1, MCOLN3, MECOM, MFSD6, MGAT3, MLXIPL, MMP15, MPP7, MPV17L, MRO, MTARC1, MTCL3, MTSS1, MUC4, MX1, MX2, MYCT1, MYEF2, MYL2, MYL3, MYO1B, MYO1E, MYO5B, MYO5C, MYO7A, MYOZ3, N4BP3, NAALAD2, NALF1, NAP1L2, NAV2, NDRG4, NEB, NECTIN1, NEDD4L, NEFM, NETO2, NFASC, NFKBID, NHSL1, NKX3-2, NOS2, NOTCH3, NOTCH4, NOVA2, NPAS3, NPM2, NPR3, NPTX2, NPTXR, NR5A2, NRARP, NRK, NRP1, NTF3, OAS2, OAS3, OBSCN, OCA2, OGN, OLFML2A, OMD, OR51E1, OSBPL3, PABPC4L, PAG1, PAK3, PALD1, PAPPA, PARVB, PCBD1, PCDH17, PCDH18, PCDH19, PCDH9, PCDHA10, PCDHA2, PCDHB7, PCDHB8, PCDHGA1, PCLO, PCOLCE2, PCSK1N, PDE11A, PDE2A, PDE3B, PDE4A, PDE4C, PDE8B, PDE9A, PDGFB, PDGFC, PEAR1, PEBP4, PERP, PFKP, PHACTR3, PHEX, PIANP, PIEZO1, PIF1, PIK3C2B, PITPNM1, PKIA, PLA2G4A, PLAG1, PLCB4, PLCG2, PLEKHG1, PLEKHG2, PLS1, PLXDC1, PLXDC2, PLXNA2, PMEPA1, PODNL1, POU2AF1, POU2AF3, PPARG, PPARGC1A, PPFIA3, PPP1R12B, PPP1R16B, PRDM1, PRDM6, PREX1, PRIMA1, PRKAR2B, PRKD1, PRR36, PRSS16, PRSS23, PSAT1, PTCH1, PTGS1, PTH1R, PTPRB, PTPRK, PTPRU, PURG, QPRT, RAB15, RAB17, RAB37, RADX, RAMP1, RAPGEF4, RARB, RARRES1, RASGRF1, RASGRP3, RBKS, RBM11, RBM47, REEP2, RERGL, RETREG1, REXO5, RFTN1, RFX2, RGMA, RGS10, RGS2, RGS5, RGS9, RHOBTB2, RIBC1, RIC3, RIMS2, RND2, RNF128, RNF182, RNF43, ROM1, RSPO1, RTKN2, RTL1, RTN2, S1PR1, SACK1D, SALL1, SAMD5, SATB2, SCAND3, SCN2A, SCNN1A, SDK2, SEC14L6, SEMA3A, SEMA3G, SEMA5A, SEMA5B, SEMA6B, SERPINF1, SGK3, SGSM1, SH2D3C, SH3GL2, SHROOM4, SIGLEC1, SKAP2, SLAIN1, SLC16A11, SLC16A9, SLC1A3, SLC24A3, SLC26A4, SLC26A6, SLC29A4, SLC39A4, SLC41A2, SLC44A4, SLC52A3, SLC5A8, SLC6A15, SLC6A8, SLC7A5, SLC9A7, SLCO2B1, SLCO3A1, SLIT1, SLITRK5, SMAD1, SMAD7, SMCO4, SMIM1, SMIM5, SNAI1, SNCG, SNX18, SORCS2, SORCS3, SORL1, SOX7, SP6, SPARC, SPATA18, SPEF2, SPOCK2, SPON1, SPTB, SPTBN4, SRPK3, SSC4D, SSTR1, ST3GAL5, ST6GAL2, ST6GALNAC1, STAB2, STARD10, STAT4, STC1, STK32B, STON2, STRA6, STRIP2, STXBP6, SULT1B1, SYBU, SYCP2, SYNE1, SYNE3, SYT1, SYT7, TAFA2, TBC1D24, TBX18, TCEAL2, TCEAL9, TCF21, TCP10L, TEC, TEK, TENM3, TENT5C, TESC, TET3, TGM2, THPO, THSD1, TIAM1, TIE1, TIMP1, TLCD2, TLE2, TLE6, TLL2, TMCC3, TMEM132C, TMEM163, TMEM182, TMEM200C, TMEM221, TMEM38A, TMEM44, TMIE, TMOD2, TMSB15A, TNFRSF4, TNFSF13, TNMD, TNNC1, TNNC2, TOGARAM2, TOP2A, TPD52L1, TPGS1, TPX2, TREX2, TRIL, TRIM59, TRIM9, TRPC6, TRPM3, TSGA10, TSPAN33, TSPAN7, TTC22, TTYH1, TUBA4A, TULP2, UNC80, USHBP1, VAV3, VIP, VSNL1, VWA3A, VWCE, VWF, WNK4, WSCD1, ZFHX4, ZMAT3, ZNF208, ZNF275, ZNF366, ZNF385A, ZNF385B, ZNF404, ZNF676, ZNF697, ZNF726, ZNF792, ZNF93, ZP3

Column: 12864_2023_9756_MOESM5_ESM.xlsx-S34_Pancreas-GENEID
Caption: accuracy, we conducted additional analyses using an alternative classification system for tissue-specific genes (Figure **S5**)  Supplementary Material 5
Genes (72): ADARB2, ADRA2C, ALPK3, CA12, CALN1, CCDC181, CCL28, CD69, CD8A, CHST4, CIMAP3, CLDN23, CLIC5, CLIC6, CNTFR, COL9A3, CPNE7, CPXM1, CSDC2, DDB2, EDA2R, EXTL1, F8, FJX1, FMO3, FOLR1, FOXC1, FTCD, GJB2, GRIK3, HTR3A, IGFBP6, IKZF3, IL7R, JCHAIN, KCNJ15, KIF26A, KLRK1, LAMB3, LMOD1, MAMDC2, NEFM, NPR3, NTRK3, NUPR1, OSR2, PCDHA4, PCDHB16, PFKFB1, PHLDA3, PPY, PRDM1, PRELP, PRIMA1, PTH1R, RHOV, SALL1, SCN7A, SHC3, SLC17A9, SMIM31, SPATA18, SYT15, SYT15B, TMEM158, TNFRSF10C, TRIM22, TUBB4A, VCAM1, VIPR1, VSTM2L, ZNF518B

Column: 12864_2023_9756_MOESM5_ESM.xlsx-S35_Pituitary-GENEID
Caption: accuracy, we conducted additional analyses using an alternative classification system for tissue-specific genes (Figure **S5**)  Supplementary Material 5
Genes (9): CDKN1A, EDA2R, GDF15, ISM2, LSP1, MPPED1, PTCHD4, TAFA2, TNFRSF10C
